Source: Rummagene, which extracts columns of genes from supplementary tables. Genes are given as human symbols even where the study used another organism, and not in the table's order.

Genes (5): CLDN1, CLDN2, CLDN3, MUC2, OCLN
Column: 40104_2025_Article_1329.nxml-Table_1-Gene

Paper: PMC12784615
